Paper: PMC11464656
Source: Rummagene, which extracts columns of genes from supplementary tables. Genes are given as human symbols even where the study used another organism, and not in the table's order.

Column: CAM4-13-e70078.nxml-TABLE_3-Gene
Genes (11): APC, ARID1A, CHEK2, KEAP1, MLH1, NFE2L2, PDGFRA, PIK3R1, POLE, STK11, TP53

Column: CAM4-13-e70078-s001.docx-0-AKT1
Genes (10): BRCA1, CTNNB1, FGF19, HRAS, MAP2K1, NF1, PIK3CA, RAD51D, SDC4, STK11

Column: CAM4-13-e70078-s001.docx-0-ALK
Genes (9): BRCA2, EGFR, FGF3, IDH1, MET, NFE2L2, PIK3CG, RAD54L, TERT

Column: CAM4-13-e70078-s001.docx-0-APC
Genes (9): CCND1, ERBB2, FGF4, IDH2, MLH1, NOTCH1, PIK3R1, RAF1, TP53

Column: CAM4-13-e70078-s001.docx-0-AR
Genes (9): CD274, ERBB3, FGFR1, JAK1, MRE11, NRAS, PMS2, RARA, TP63

Column: CAM4-13-e70078-s001.docx-0-ARID1A
Genes (9): CDK4, ERBB4, FGFR2, JAK2, MSH2, NTRK1, POLD1, RB1, VEGFA

Column: CAM4-13-e70078-s001.docx-0-ATM
Genes (9): CDK6, ESR1, FGFR3, KDR, MSH6, NTRK2, POLE, RET, VEGFB

Column: CAM4-13-e70078-s001.docx-0-ATR
Genes (9): CDKN1A, FANCA, FLT1, KEAP1, MTOR, NTRK3, PTEN, RNF43, VEGFC

Column: CAM4-13-e70078-s001.docx-0-B2M
Genes (9): CDKN1B, FANCI, FLT3, KIT, MYC, PALB2, RAD50, ROS1, VHL

Column: CAM4-13-e70078-s001.docx-0-BARD1
Genes (9): CDKN2A, FAT3, FLT4, KMT2D, MYCN, PDGFRA, RAD51B, SMAD4, YES1

Column: CAM4-13-e70078-s001.docx-0-BRAF
Genes (9): CD74, CHEK2, FBXW7, GATA3, KRAS, NBN, PDGFRB, RAD51C, SMARCA4

Column: CAM4-13-e70078-s001.docx-2-SNV_InDel
Genes (9): ALK, FGFR1, FGFR2, FGFR3, NRG1, NTRK1, NTRK3, RET, ROS1

Column: CAM4-13-e70078-s001.docx-4-Gene
Genes (20): AKT1, ALK, APC, BRAF, CTNNB1, EGFR, ERBB2, FGFR3, FLT3, IDH1, JAK2, KIT, KRAS, NRAS, PDGFRA, PIK3CA, PTEN, RET, SMAD4, TP53
